Paper: PMC10661951
Gene lists read by software from the paper's tables and supplementary files (Rummagene). Names were converted to human gene symbols, whatever the organism studied; row order is not kept.

Column: Table_2.XLSX-S11-Unnamed_1
Caption: Click here for additional data file
Genes (25): CDKN1A, SLITRK1, SENP6, DSCAML1, RGS7, ZFHX3, NOS3, ELMO1, PTCH1, TRIO, BRMS1L, ADGRE3, CCK, HK1, ROBO2, C5orf47, PRELID2, NRG1, ABO, FHDC1, LRAT, NSG2, GNAO1, IL6R, SH3PXD2A

Column: Table_2.XLSX-S13-Unnamed_1
Caption: Click here for additional data file
Genes (23): CACNA1S, SGIP1, OPCML, TKT, CTNNA2, HDAC9, RIMBP2, LPA, SYT7, ZNF618, MMP3, PLXNA2, ALCAM, VRTN, PLPP4, ITGA8, GDPD4, TRAPPC8, EDNRA, SIAH2, GRIK4, SLC66A3, FHIT

Column: Table_1.XLSX-S1-Unnamed_1
Caption: Click here for additional data file
Genes (11): LMF1, TRPM4, OR10AG1, FOXN2, CYFIP1, TIAM2, CFD, PDE8B, SPEF2, TOR1B, ARL4C
